Source: Rummagene, which extracts columns of genes from supplementary tables. Genes are given as human symbols even where the study used another organism, and not in the table's order.

Genes (5): CLIC1, BAG6, GPANK1, C6orf47, PRB3
Column: pathogens-12-00040.nxml--Genotype
Caption: G6/7 isolates that were identical. The haplotypes detected in the study are shown in **Table 3**  Haplotypes detected in the present study with HdG1G3G6G6/G7G4G5G8G10

Paper: PMC9863174
